Paper: PMC7319888
Gene lists read by software from the paper's tables and supplementary files (Rummagene). Names were converted to human gene symbols, whatever the organism studied; row order is not kept.

Column: nihms-1595888.nxml--E3_ligase
Caption: and the E3 ligases were classified by the criteria described in the caption of **Table 3**  Identification of tissue- and tumor-selective E3 ligasesASB2ASB4ASB5ASB9ASB11ASB15ASB16BIRC3BIRC7DPF1ENC1FBXL13FBXL16FBXO2FBXO32FBXO40FBXO41HECW1HERC5KCNA1KCNA7KCNB2KCNC1KCNC2KCNC3KCND2KCNG1KCNS1KCNV1KCTD4KCTD16KLHL1KLHL6KLHL30KLHL31KLHL34MARCH4’MARCH10’MARCH11’MKRN3NEURL3OTUD7ARAPSNRFPL4BRNF17RNF39RNF157RNF175RNF182RNF183RNF186SKP2SOCS7SPSB4TRIM7TRIM9TRIM10TRIM15TRIM17TRIM31TRIM36TRIM46TRIM50TRIM54TRIM63TRIM67TRIM72TRIML1ZBTB32
Genes (20): DCAF16, RNF4, CRBN, BRD4, PARP1, ABL1, TRIM24, AR, RIPK2, BTK, MDM2, STAT3, TACC3, CDK9, TBK1, VHL, CDK6, RNF114, PTK2, ALK

Column: nihms-1595888.nxml--Highly_expressed_E3_ligases_in_normal_tissues
Genes (24): RNF126, CPSF1, BTBD2, RBCK1, RNF10, PJA2, TRIM8, FBXW5, WSB1, FBXL5, PRPF19, SPSB3, RNF11, RNF187, STUB1, RNF181, RING1, RNF167, ZFAND5, RNF114, RNF5, ZFAND3, BCL6, TRIM28

Column: nihms-1595888.nxml--Lowly_expressed_E3_ligases_in_normal_tissues
Genes (55): ZBTB2, KLHL8, KLHL18, ARMC5, WDSUB1, UBR1, ZBTB33, ZBTB25, CBLL1, KLHL26, PCGF1, RC3H2, RCHY1, KCTD21, FBXO3, KLHL9, VPS8, RNF111, ZBTB14, MDM2, ATRX, KLHL15, RC3H1, ZBTB49, SOCS4, UBOX5, TRAF6, SMURF2, MIB1, ASB7, LTN1, TRAF3, CNOT4, ZBTB45, ZBTB5, HERC4, RNF121, RNF2, MYNN, FBXL4, XIAP, ZBTB35, KLHL20, KBTBD4, FBXO42, PEX2, TRIM68, FBXO22, TRIM23, SPOPL, KDM2B, UBE3B, ZBTB11, KBTBD6, FBXO33

Column: nihms-1595888.nxml--E3_ligases_highly_expressed_in_tumors_but_lowly_expressed_in_most_normal_tissues
Genes (66): MKRN3, KCNC3, RNF183, TRIM7, KCNG1, SPSB4, ASB4, ZBTB32, SOCS7, KCNS1, RNF186, FBXO40, TRIM17, KCTD16, KLHL6, HERC5, OTUD7A, RNF175, TRIM15, TRIM10, ASB11, ASB2, FBXL16, RAPSN, TRIM36, RNF39, TRIM9, FBXO2, NEURL3, ASB16, TRIM31, ENC1, TRIML1, TRIM50, TRIM54, BIRC3, SKP2, TRIM67, FBXL13, ASB9, DPF1, TRIM72, FBXO41, RNF157, KCTD4, KLHL1, KCNC2, KLHL30, KLHL31, FBXO32, HECW1, KCNA7, RNF182, RFPL4B, KCNA1, KCNB2, ASB5, KLHL34, TRIM63, KCNC1, KCNV1, ASB15, RNF17, KCND2, BIRC7, TRIM46
